Paper: PMC3987848
Gene lists read by software from the paper's tables and supplementary files (Rummagene). Names were converted to human gene symbols, whatever the organism studied; row order is not kept.

Column: v1.xml-Table_4-Cytokines_levels_pg_mL
Genes (5): IL10, IL17A, IL2, IL22, IL4
